Source: Rummagene, which extracts columns of genes from supplementary tables. Genes are given as human symbols even where the study used another organism, and not in the table's order.

Genes (20): AKT1, BMI1, CD274, CELF2, CRKL, E2F3, FRS2, HIF1A, HIF3A, HOXA9, LRP4, NOTCH1, OCLN, PAK6, RAB18, RAB23, TJP1, TRIM33, ZEB1, ZEB2
Column: cancers-15-02903.pdf-3-ZEB1

Genes (13): CRKL, EZH2, FOXK1, IKBKB, JAK1, PPARA, PTEN, RASSF8, RBBP4, SCAMP1, SYNJ1, TIMP2, TRIB2
Column: cancers-15-02903.pdf-4-MALAT1

Paper: PMC10252071
